Source: Rummagene, which extracts columns of genes from supplementary tables. Genes are given as human symbols even where the study used another organism, and not in the table's order.

Genes (9): IFI6 IFI44L IFI27 OASL IFI44 PTGS2 IL1B IRF7 ISG15
Column: ECAM2021-4494389.nxml--Target_gene; ECAM2021-4494389.nxml--mRNA
Caption: (1.019 ± 0.1413) than in the HGYGT group (0.4205 ± 0.07611) (p < 0.05) (**Table 3**)  mRNA expressionOC43IL-1TNF-αCOX-2NF-κBIFI6IFI44IFI44LIFI27IRF7OASLISG15IKKINOS

Paper: PMC8514924
